Gene lists read by software from the paper's tables and supplementary files (Rummagene). Names were converted to human gene symbols, whatever the organism studied; row order is not kept.

Genes (7): BAALC, CCL2, FLNB, ASNS, FOS, ADAM19, F2RL1
Column: mmc1.pdf-0-Unnamed_0

Genes (6): OAS2, SERPINE1, TRIB1, TMEM51, MYO10, MTHFD2
Column: mmc1.pdf-0-Unnamed_1

Genes (9): JUNB, FOS, GAPDH, CSF2, CXCL2, FOSB, CXCL8, ACTB, LIF
Column: mmc1.pdf-18-GENE

Genes (8): FAP, RPLP0, S100A4, LRRC15, COL7A1, PDGFRA, FN1, ACTA2
Column: mmc1.pdf-19-RPLP0

Genes (6): IL5, IL4, IL3, IL2, IGFBP3, IL6
Column: mmc1.pdf-21-IFN-gamma

Paper: PMC11387794
